Paper: PMC11874702
Source: Rummagene, which extracts columns of genes from supplementary tables. Genes are given as human symbols even where the study used another organism, and not in the table's order.

Column: v1.xml-Table_B7-Unnamed_0; v1.xml-Table_C3-Unnamed_0
Genes (5): C2 C3 C4A C5 C6
